Paper: PMC12065846
Source: Rummagene, which extracts columns of genes from supplementary tables. Genes are given as human symbols even where the study used another organism, and not in the table's order.

Column: 41467_2025_59510_MOESM3_ESM.xlsx-Table1_3_siRNA-Table_1_3-List_of_siRNAs_used_in_this_study
Genes (11): POLD3 MAD2L2 PRIMPOL POLM POLK REV1 REV3L POLQ POLN POLD1 POLH

Column: 41467_2025_59510_MOESM3_ESM.xlsx-Table1_4_qPCR-Table_1_4-qPCR_primers_used_to_quantify_gene-expression_levels
Genes (12): POLK MAD2L2 ACTB POLD1 POLN REV1 POLH POLM POLD3 REV3L PRIMPOL POLQ

Column: 41467_2025_59510_MOESM4_ESM.xlsx-Essential_genes-Table_2_1-MAGeCK_output_of_the_CRISPR_Cas9_screen_by_comparing_t_0_versus_t_14_to_identify_essential_genes; 41467_2025_59510_MOESM4_ESM.xlsx-DNA-GFP-Table_2_2-MAGeCK_output_of_screen_to_identify_genes_promoting_neg_rank_and_suppressing_pos_rank_SSTR_via_the_DNAGFP_donor; 41467_2025_59510_MOESM4_ESM.xlsx-DNA-RNA-6GFP-Table_2_3-MAGeCK_output_of_screen_to_identify_promoting_neg_rank_and_suppressing_pos_rank_RT-DSBR_via_the_DNA_RNA6R_donor
Genes (1275): SMARCA4 DDB2 EHMT2 WDR76 DDX51 ZMYM2 NUP88 FAAP100 MSH2 PWWP3A TOP1 EZH2 NAV2 MEI1 ETV3 BCCIP RNASEH2C POLE2 PLK2 TAF9 CDC14A NCBP2 NUP42 SUMO3 IGHMBP2 RNASEH1 DDX43 TAF15 MRNIP DDX42 FEM1B KIF20B HDAC1 DNASE1L2 MACROD2 CCNG2 ANG ADIRF EGR1 ZNF687 NCOA6 RLF RNASE7 ZNF830 KMT2D ZNF264 ERCC4 RDM1 POM121C TWIST1 RBM10 UTP14A KAT7 THOC1 NEIL3 YLPM1 RINT1 RAD23B DXO PHF20 MBD5 PARP2 TOR1AIP1 SCAF8 ZMYM4 NET1 ZNF180 SYNE4 SAP18 H2AC20 ZMPSTE24 MAPKAPK2 NEK7 TDG CTBP1 PRKCG ZBTB7A CARM1 CASP8AP2 RUNX1 CABIN1 POLG2 H2BC5 SART3 SMC3 SUMO2 H2BC3 PCID2 TCOF1 RBM14 MBD4 POLG CALCOCO2 RPAIN YJU2 RPL3 RNF138 FUS RADX ATR RBM34 BARD1 SF3A1 TYMP HNRNPK BAZ2A CUX1 TRIM32 RBBP4 ZCCHC7 MKI67 NSD3 RFC1 PRPF8 PLK1 SSRP1 CDK9 KANK2 GADD45G KMT5A BCL3 EP300 APEX2 TDRD12 RNASE2 UBAP2L FOXM1 TNKS2 BRCC3 HDGFL2 NSL1 ORC5 MCRS1 SPO11 HOXC10 MGMT LRFN1 CDC5L ZC3H8 HDAC8 ILF2 ZBTB8A NPAS2 GATAD2B ZNF12 SMARCA1 KIF22 TFAP4 FOXK2 MSH6 EIF4H ZMAT3 CREB3L2 HELZ POLA1 ETV6 TCERG1 NUP43 ZNF281 PMS1 ESRP1 CHFR NUP188 CDK1 CRY2 ZBTB40 ATAD5 DDX46 ACD GMNN FIGNL1 H2AC6 REPIN1 STN1 MMS19 CINP RALY FYRD1 FANCE SHISA5 NUCKS1 NHEJ1 CHD5 RFC2 ERCC6L CBX5 ALKBH1 DHX57 POLD3 PTTG1IP DHX15 RIF1 CUL4A SIRT1 CSNK2A1 PNKP TSNAX COPS6 CCAR1 POM121 XRCC1 SKIC2 MAEL TP53BP2 ZNF592 KIN EPC1 SMC1B NBN RFWD3 NUDT3 ZMIZ1 GTF2H3 ITCH HELQ CNOT8 MLLT10 SMC5 G3BP1 UBE2A TIMELESS CDIP1 H2AC25 RAD51 PSPC1 SPAG5 CTC1 APEX1 HDAC2 NCOA1 BMI1 NSMCE4A SP1 LUC7L3 ERCC6L2 RBM6 KDM2A FTO RING1 ZEB2 PHF1 SKIL ATP23 SPEN FKBP5 RAD21 CEBPB ERCC8 GTF2H1 DDX6 JUNB PSMC1 FANCM TERT RNF8 SIRT6 H2AC7 IRF2 TIA1 SFSWAP BLM RBBP8 ERN2 TRIM28 SAMHD1 NUP214 EREG TFDP1 MECOM CHAMP1 N4BP2 NOP58 IFIH1 ZBTB5 IRF7 PSMC2 POLL PARP3 POP4 CTNNB1 DDX19A SRCAP GADD45GIP1 XAB2 CBX1 PALB2 TRRAP MED7 ASCC1 RFC5 SMC1A NEK4 H2AC12 DDX39A SNRPD2 TINF2 CDC25A GLI2 H2BC15 NUAK1 SENP1 KCTD13 DDX28 PIAS1 TAF11 XRCC3 H2BC12 DDX10 PAGR1 ETAA1 HLTF MEAF6 YEATS4 KAT6B PHF3 RREB1 SOX4 ZKSCAN4 TERB2 POT1 E2F4 MDM4 NUP35 POLD1 TREX1 TDP1 HNRNPF CEP170 UPF1 PIAS4 DCK GNL3L UBXN7 SRC SIX4 MSH4 PHF6 ORC4 NOP56 SMC6 BTF3 SEM1 ENPP3 MRE11 SNAI2 WDR33 INO80 YBX1 NAB1 SF3B3 TOP2A E2F1 EYA1 RRM2 ORC2 RPP38 EYA3 DYRK3 DDX17 CRTC1 ERCC2 PPP1R8 ADNP SHPRH CDKN2A MUS81 RECQL RB1CC1 KAT5 PSIP1 H2BC11 MCM10 RAD54L DDX3X XRN2 CHD9 CDK2 EIF4A2 CCDC88A DHX8 XPC UBE2I DDX55 DDX27 CENPF MORC3 PIERCE1 ISG20 CSTF2 SUPV3L1 H2AZ2 NSD2 BCAS2 DMC1 H2BC13 RTF2 NME1 GTF2H2 RPP40 FANCA DBR1 PPP5C PRDM10 SPDL1 RNASE3 NAT10 MBD2 NUP54 ANKRD26 SMG6 ARID4B POLA2 MCPH1 AP5Z1 CCNK POLE4 DHX34 CGGBP1 SMARCAD1 NCAPD2 DBF4 NKX3-1 DNA2 IRF1 SNW1 FBXO4 TERF2 FKBP4 PRMT6 ALYREF ATRX RBBP6 HNRNPU DDX49 CHD8 CDK5 GLYR1 PARP9 H2BC14 RANBP3 FANCL FOXN3 PARN ZNF48 YY1 NUP62 ATE1 NFAT5 EME2 H1-4 MBD1 CHAF1A NUDT1 RAD51D SUMO1 ARID4A LMNA E2F7 UVSSA TCP1 TUT4 NFATC4 SLC4A1AP RUVBL1 MSH5 NPAT RHNO1 OGG1 NUP210 NFATC2 SUPT3H MPHOSPH6 DMAP1 SUV39H1 ELL SERGEF EXOSC9 RNF2 POLB HMGB2 TCF19 NIPBL EXO1 ENPP2 RECQL5 DDX52 MAU2 RAD51AP1 HES1 RB1 PARK7 RSF1 EME1 RANGAP1 CREB1 ORC3 TARDBP CCND1 DCP2 CSNK1E KIF11 TIAL1 SIRT2 FANCG MUTYH CDK5RAP3 DDX23 NEK11 HMGB1 SSBP1 MYC GTF2H5 DDX56 DHX16 SMC4 INTS3 ZSCAN31 EXOSC10 NCOR1 MORF4L2 TOP2B FUBP3 ZMYND8 TADA2A MDM2 ALKBH5 TIPIN HP1BP3 PELP1 GNL3 ZNF280C ACIN1 POLN TP73 ARID1A LCOR HDAC7 EXOSC2 TOP3A ZNF318 PBX2 DCLRE1B RIGI TRIM24 MCM2 SALL4 ING1 ENDOV EIF4A3 POU2F1 HUS1 GATAD2A CNOT6 EIF4A1 INO80E PIAS2 SETMAR CDC25B USP7 RSL1D1 ERCC1 HINFP DHX38 U2SURP XRCC2 XRCC5 DHX58 CHEK2 NUPR1 ZZZ3 EGF MTREX NOL8 ZNF646 PPP1R10 SMARCB1 XPA BRAT1 PLAAT3 PSMC5 WRN ZCCHC8 EXOSC7 RAD54B NLE1 TAF5L SNIP1 CHD3 MEN1 DNASE1L3 MAPK1 APC PCGF2 MMS22L RAD50 MAPK15 DHX29 MED1 GADD45A MCM8 RMI1 LSM2 HMGA2 ATF2 CDK2AP1 HMGN5 NUCLEOLIN ZKSCAN8 TP53I3 TAF6L RANBP2 PHC2 RBBP5 SYF2 ESCO1 DHX9 TP53INP1 CBX8 KHSRP SNAI1 FAN1 NSMCE1 XRCC4 POLK MCM3 UBE2D2 CHAF1B BAG6 SCAF11 TRPS1 NUP133 TP63 EIF4B RORA CCT7 TRIM33 BRIP1 LATS1 KDM1A CETN2 CDKN2AIP XRCC6 PPP2R5C POLR2A RECQL4 TAF1 SBDS RAD51B HEATR1 HOXC11 DAXX HELLS TEN1 CHEK1 H3-4 SMARCA2 NABP1 NHP2 BTG2 MGA SETD7 NEK1 BAZ1B PNKD UBE2L3 MORC2 TRMT6 CCNC SMG5 GRHL2 RAD9A CCNG1 SLF1 SNAPC3 NUP58 IKZF5 FOXO1 ASH2L DDIT3 UBE2N WEE1 UTP3 DDX5 NUP205 RNASEH2B HELB PSMC4 DNASE2 ZBTB20 RASSF1 INO80B ZC3H4 DDX1 POLM FAAP24 DHX33 WDR4 ZMIZ2 CREBBP RTEL1 ZBTB4 MAP2K7 REXO2 ZNF3 DFFA RUVBL2 HMGA1 BABAM1 PRIM2 MYSM1 SESN1 MDC1 H2BC9 NONO CBX3 DDX31 NUMA1 CCNA1 RBMX DHX40 ABRAXAS1 CNOT7 REV1 ZNF205 DFFB CDK12 RAD9B BEND3 PGAP1 SNRNP200 H2AC1 SUPT16H PYHIN1 TAF9B SLX4 HNRNPC ZBTB1 AAAS FOSL2 PCLAF METTL3 E2F8 RBM15 C1D DDX60 HAT1 PSMC3 KDM4A MRGBP SFR1 DDX60L TENT4A SP3 COPS5 NGDN PCBP4 ZBTB21 GINS1 NDRG1 ING4 CUL4B CCT4 MCM9 INIP ZBTB9 RBM38 RNASEH2A L3MBTL1 NUP160 IRF3 ASCC3 RRP1B UBE2D3 H1-0 RMI2 ORC1 NUP93 HNRNPR ISY1 HNRNPM ZNF385A UVRAG TFDP3 NDC1 BUB1 DDX18 CBX2 SMARCA5 NSMCE3 EMSY GLI1 ZNF462 HNRNPUL1 HMBOX1 PAXIP1 POLD2 EHMT1 ZNF24 RPP30 ZKSCAN1 DKC1 TERF1 CHD1 THAP4 PRIMPOL NFRKB MSX1 ZNF644 CDC14B YTHDC2 CNOT2 SENP5 FOS SATB2 THRAP3 FANCI PEG3 MNDA POLE DHX32 CLSPN DYRK1A ORC6 TADA1 UHRF1 DDX50 ZEB1 HPF1 PIF1 CCT8 OTX1 DDX25 RFC3 SUGP2 NEK2 SF3B5 FOXO3 BHLHE40 SETX FANCF REV3L NUPR2 ATM GTPBP4 KAT6A CBX4 DHX37 TLK1 DNASE1L1 NCAPD3 ABRAXAS2 ARIH2 HNRNPA1 STAG1 PARPBP H2BC17 KDM8 PTTG1 CLOCK MPG SPRTN RAD18 GTF2F2 H2AC21 ESRRA YAP1 ZNF423 BRCA2 RAD21L1 RAD23A MORF4L1 SMUG1 PRMT1 ZNF267 HIPK2 UBE2V2 H2BC21 BCL2L12 TACC1 H2AX RO60 CCNE2 MSL1 KRI1 ZRANB2 MAD2L2 CCT6A ELL3 MBD3 NUP50 CDK7 MAJIN BRD4 DDX4 BTAF1 RNF168 GTF2H4 ZRANB3 HUWE1 PIN1 H2AC15 NUP107 EFTUD2 NUP98 RNF169 KRT7 PKIB INO80C PARP1 RAD1 NTHL1 SUPT7L TXNL4A PER1 UNG NSMCE2 CIRBP ZBTB18 AKR1C3 NFIL3 ACTL6A MOV10 DICER1 ERCC3 TERF2IP TCF20 PHC1 CDC25C ANXA1 HOXB6 TEP1 SPDYA HOMEZ MLH1 FOXJ2 H2BC26 MAP3K4 RPA1 RAD17 CCT5 MTOR FEN1 CHD1L UIMC1 MOV10L1 TICRR PPM1G BRD8 EP400 DNMT1 KIF2C ZBTB32 ALKBH3 SPIDR RNASE8 SMCHD1 FAAP20 FSAF1 MNAT1 PRPF19 TTF1 SF3B2 ZNF771 DUT CBL TDRD9 MCM6 DNTTIP2 HFM1 ACTR5 ARID3A HDAC10 CIZ1 ZMAT2 TAF10 RBMS1 GINS2 ZFHX3 TFAM FBH1 CHD4 KLHL15 SLX1A SLX1B SYNCRIP TADA3 HIC1 TOPORS ATMIN ASCC2 PBRM1 AURKA NACC2 DDX39B MAD1L1 DCLRE1C DDX20 SRRM2 MCM4 DDX59 ZFP1 CENPS ERCC5 NF2 PHF12 RPA2 PRKCQ USP28 BDP1 TSPYL2 DQX1 TTC5 MAPK3 TAF12 DOT1L GTF2I RNF144A INTS7 YAF2 UBE2T SHLD1 RBL2 NT5M YEATS2 MLH3 FBXO5 FBXW7 SMC2 BPTF THAP5 CDKN1B PIAS3 FOXO4 NKAP PURA CDC6 CDT1 CDK13 GRHL3 RFC4 RANBP9 DDX19B DDB1 NACC1 DDX53 SCMH1 HSF1 PHC3 RCC2 BCL6 MCM7 PPP2R5D CCT3 PRKDC CENPX DDX54 TNKS GTF3C1 PML PPP1CC SCML2 S100A11 H2AZ1 ZNF189 POLR3D NABP2 ALKBH2 ARHGAP35 FAM76B DHX30 SENP3 GTF2IRD1 UBE2V1 UBE2B NUP37 ERI1 RRM1 LIG4 WRNIP1 CPSF3 H1-2 CIB1 BCLAF1 CHD2 DDX21 PRIM1 RAD52 DHX35 RNASE6 ARID5B UBE2W HIPK1 DDX3Y DDX41 IGF1 BATF DCLRE1A POP1 SAP30BP TONSL POLH BCL7A TERB1 TOPBP1 TP53 CDKN2D DPF2 SRRT WDHD1 NOLC1 ZFP62 RANBP1 APTX STAG2 NEIL2 RGS12 OARD1 ERCC6 WIZ RBBP7 RAD54L2 MAD2L1 RNF112 POLE3 UBA1 USP11 RNF20 JMY POLD4 FANCC STAT3 TSN RAE1 CRY1 TREX2 ZNF335 TRIOBP IKBKG RRM2B CHTF18 PTMS MSH3 CHD6 POLR3F FOXP1 MATR3 ING2 AURKB RNASE1 WRAP53 MCM5 BCL9 ELF1 WAC CCNE1 EXO5 MED17 UBE3A AEN SP100 ATRIP PMS2 POLQ SNRNP27 CXXC5 ZC3H14 NASP CCNA2 DDX47 POLR3E TOP3B ING3 ZFPM1 U2AF1 AEBP2 PDS5B TBL1XR1 PLK3 CDC45 HELZ2 SETDB1 TAF1C KMT5B DHX36 COPS8 ZNF460 ZMYND11 TFDP2 GNL1 DDX24 SFPQ ZBTB2 SLFN11 FNBP4 POLR1G TP53BP1 KLHL42 CCT2 GPS1 RAD51C RNF111 KHDRBS1 POP7 PARP4 MAP1S TFPT CCNH NEK6 INO80D AATF AFF4 CSNK1D TTF2 ZNHIT1 CNOT12 RPA3 ZBTB38 GINS4 CETN3 POLDIP3 EYA2 TCF12 LIG3 SDE2 TPR POLI BOD1L1 CHD7 UBR5 PINX1 ACTR8 NUP155 COPS9 ACHE RPA4 PPIG MAPKAPK5 HNRNPL FANCD2 LIG1 CDKN1A FZR1 MYBL2 UBN2 PLAGL1 HNRNPA0 MCM3AP DTL ZBTB10 ENPP7 NEIL1 SMARCC2 H2BC1 NPM1 ABL1 ZNF638 SMARCAL1 NUP153 ZNF451 BRCA1 FANCB NCAPH2 SWI5 MAFG SART1 KDM2B L3MBTL2 RSBN1 PSMC6 PCNA SET IFI16 HSF2 OXSR1 ZBTB3

Column: 41467_2025_59510_MOESM5_ESM.xlsx-Table_3_1_IMPACT-Unnamed_4
Genes (41): AKT1 DNMT1 HLA-B GNAS RPS6KB2 YES1 CDK8 DNAJB1 RAD21 SF3B1 PIK3CA TOP1 BABAM1 DAXX BRD4 SMAD2 KMT2B DICER1 RAD50 DNMT3A CSDE1 EGFL7 ARID2 ERRFI1 XPO1 SMARCB1 WHR1 COP1 NTRK2 CTNNB1 MDM2 ABRAXAS1 ARID1A CUL3 ARAF NCOR1 JAK1 SPEN ARHGAP35 ANKRD11 PTP4A1

Column: 41467_2025_59510_MOESM5_ESM.xlsx-Table_3_2_IMPACT_gene-xpression-Unnamed_2
Genes (8): DNMT1 NTRK2 GNAS CUL3 DAXX BABAM1 ANKRD11 PIK3CA

Column: 41467_2025_59510_MOESM5_ESM.xlsx-Table_3_3_PCAWG-Unnamed_3
Genes (13): TNS2 COL1A1 EEF2 VTN SLC17A2 VIM RPS15 HK3 CALR ACTG1 KHSRP AGRN EIF3I
